Paper: PMC3333184
Source: Rummagene, which extracts columns of genes from supplementary tables. Genes are given as human symbols even where the study used another organism, and not in the table's order.

Column: 1471-2164-12-S3-S25.nxml--SCA_subtype
Caption: were 15 and 17 of them in PIN and FAN, respectively. Table 5 and **6**  Top 10 candidate genes for SCA22 by using FANKCNN3SPTA1S100A6CCT3KCNC4KCNA2KCND3KCNA3PPM1JF11R
Genes (16): AFG3L2 ATN1 ATXN1 ATXN10 ATXN3 ATXN7 CACNA1A FGF14 ITPR1 KCNC3 PPP2R2B PRKCG SPTBN2 TBP TTBK2 TWNK

Column: 1471-2164-12-S3-S25.nxml--Gene
Caption: were 15 and 17 of them in PIN and FAN, respectively. Table 5 and **6**  Top 10 candidate genes for SCA22 by using FANKCNN3SPTA1S100A6CCT3KCNC4KCNA2KCND3KCNA3PPM1JF11R
Genes (18): AFG3L2 ATN1 ATXN1 ATXN10 ATXN2 ATXN3 ATXN7 ATXN8 CACNA1A FGF14 ITPR1 KCNC3 PLEKHG4 PPP2R2B PRKCG SPTBN2 TBP TTBK2

Column: 1471-2164-12-S3-S25.nxml--ICN
Caption: were 15 and 17 of them in PIN and FAN, respectively. Table 5 and **6**  Top 10 candidate genes for SCA22 by using FANKCNN3SPTA1S100A6CCT3KCNC4KCNA2KCND3KCNA3PPM1JF11R
Genes (10): H2BC21 KCNA2 KCNA3 KCNC4 KCND3 KCNN3 NGF S100A6 SHC1 SPTA1

Column: 1471-2164-12-S3-S25.nxml--RW
Caption: were 15 and 17 of them in PIN and FAN, respectively. Table 5 and **6**  Top 10 candidate genes for SCA22 by using FANKCNN3SPTA1S100A6CCT3KCNC4KCNA2KCND3KCNA3PPM1JF11R
Genes (10): ARHGEF11 CCT3 CD5L KCNA2 KCNA3 KCNC4 KCND3 KCNN3 S100A11 SPTA1

Column: 1471-2164-12-S3-S25.nxml--PR
Caption: were 15 and 17 of them in PIN and FAN, respectively. Table 5 and **6**  Top 10 candidate genes for SCA22 by using FANKCNN3SPTA1S100A6CCT3KCNC4KCNA2KCND3KCNA3PPM1JF11R
Genes (10): AHCYL1 CCT3 F11R HCN3 KCNC4 KCNN3 PPM1J PYGO2 RHBG SPTA1

Column: 1471-2164-12-S3-S25.nxml--ICN-RW
Caption: were 15 and 17 of them in PIN and FAN, respectively. Table 5 and **6**  Top 10 candidate genes for SCA22 by using FANKCNN3SPTA1S100A6CCT3KCNC4KCNA2KCND3KCNA3PPM1JF11R
Genes (10): CCT3 F11R KCNA2 KCNA3 KCNC4 KCND3 KCNN3 NGF S100A6 SPTA1

Column: 1471-2164-12-S3-S25.nxml--ICN-PR; 1471-2164-12-S3-S25.nxml--ICN-RW-PR
Caption: were 15 and 17 of them in PIN and FAN, respectively. Table 5 and **6**  Top 10 candidate genes for SCA22 by using FANKCNN3SPTA1S100A6CCT3KCNC4KCNA2KCND3KCNA3PPM1JF11R
Genes (10): CCT3 F11R KCNA2 KCNA3 KCNC4 KCND3 KCNN3 PPM1J S100A6 SPTA1

Column: 1471-2164-12-S3-S25.nxml--RW-PR
Caption: were 15 and 17 of them in PIN and FAN, respectively. Table 5 and **6**  Top 10 candidate genes for SCA22 by using FANKCNN3SPTA1S100A6CCT3KCNC4KCNA2KCND3KCNA3PPM1JF11R
Genes (10): CCT3 HCN3 KCNA2 KCNA3 KCNC4 KCND3 KCNN3 PPM1J S100A11 SPTA1
